Paper: PMC8808228
Source: Rummagene, which extracts columns of genes from supplementary tables. Genes are given as human symbols even where the study used another organism, and not in the table's order.

Column: JHE2022-8381559.nxml--Gene_symbol
Caption: for PCR primers, was used to design primers against the specific human target genes. **Table 2**  Primers used for qPCR analysisEMX2PDZRN3MSX1CXCL12IGF1ALDH1A2SLIT2COL14A1PTGDSAQP1TGM1SHCBP1MELK
Genes (13): ALDH1A2, AQP1, COL14A1, CXCL12, EMX2, IGF1, MELK, MSX1, PDZRN3, PTGDS, SHCBP1, SLIT2, TGM1
